Paper: PMC7660053
Source: Rummagene, which extracts columns of genes from supplementary tables. Genes are given as human symbols even where the study used another organism, and not in the table's order.

Column: ijms-21-07831.nxml--Abbreviations
Caption: donor: TLHD2 were prepared as controls. The results of microarray analysis are shown in **Table 1**  Expression of genes related to immunogenicity and the immunosuppressive effect of iPSC-RGCs according to DNA microarray analysisvs. PBMCsHLA-AHLA-BHLA-CHLA-DPA1HLA-DPB1HLA-DQA1HLA-DQA2HLA-DQB1HLA-DQB2HLA-DRAHLA-DRB1HLA-DRB5CD40CD80/B7-1CD86/B7-2CD274/B7-H1/PD-L1CD276/B7-H3PDCD1LG2/PD-L2/B7-DCICOSLG/B7-H2VTCN1/B7-H4C10orf54/VISTA/B7-H5TNFRSF4/OX40LCD70TNFRSF14/HVEMTNFSF18/GITRLTNFSF9/4-1BBL/CD137LTGFB1TGFB2TGFB3FASLGPTGESPTGES2IL10IDO1IDO2VIPMIFCD46CD55CD59THBS1/TSP-1SSTIL1RNCD47
Genes (31): CD40 CD46 CD47 CD55 CD59 CD70 FASLG HLA-A HLA-B HLA-C HLA-DPA1 HLA-DPB1 HLA-DQA1 HLA-DQA2 HLA-DQB1 HLA-DQB2 HLA-DRA HLA-DRB1 HLA-DRB5 IDO1 IDO2 IL10 IL1RN MIF PTGES PTGES2 SST TGFB1 TGFB2 TGFB3 VIP
